Gene lists read by software from the paper's tables and supplementary files (Rummagene). Names were converted to human gene symbols, whatever the organism studied; row order is not kept.

Genes (7): HOXB6, ISL1, LHX1, MNX1, NANOG, OLIG2, PHOX2B
Column: jciinsight-11-200106-s135.xlsx-Fig_2D-Marker

Paper: PMC13502185
